Source: Rummagene, which extracts columns of genes from supplementary tables. Genes are given as human symbols even where the study used another organism, and not in the table's order.

Genes (19): ACTR2, PFN1, CDK2, PIK3R3, SLC2A1, CFL1, PTPN11, PDK1, E2F1, AKT1, HRAS, MKNK2, ARHGDIA, PIN1, CDK4, SFN, MAPK9, RALB, CDK1
Column: 12943_2024_1978_MOESM12_ESM.xlsx-PC3-KTC1101-Heatmap_of_KTC1101_in_PC3_Cells

Paper: PMC10938783
